Paper: PMC4525178 (part 4 of 4)
Source: Rummagene, which extracts columns of genes from supplementary tables. Genes are given as human symbols even where the study used another organism, and not in the table's order.

Column: ncomms8866-s7.xlsx-gene_lists-mesenchymal_hematopoietic
Caption: Supplementary Data 6Major signalling pairs of cells based on maximum receptor and ligand expression values and extended Gene Ontology enrichment analysis results
Genes (138): REN, VEGFC, VEGFD, IL6R, ITGB2, ITGAM, YARS1, HEBP1, ABCA1, ACKR1, IGF1, EFNA5, HGF, VIPR2, FPR3, THBS2, CCR6, RSPO2, CCR2, MMP2, CD44, BMP2, IL17RB, GDF5, INHBA, ADM2, IL6, CXCL10, CXCL11, COL2A1, NOTCH3, PLTP, CXCR4, CCL11, CCN1, HMMR, EPOR, CX3CR1, PENK, CCL8, IL7R, CSF1R, CD4, ALK, CMKLR1, KITLG, CCRL2, ITGA4, CCN2, CCR1, MMP1, MDK, CCL20, CX3CL1, PLAUR, CXCL3, AGRN, PLD2, COL1A2, CXCL12, IL17B, CSF3, CXCR2, THBS1, SEMA7A, VCAM1, IGF1R, CCL7, RPSA, EFEMP2, DKK1, CXCR1, SCGB3A2, FN1, ACVR2A, ATP6AP2, OGFR, GAS6, MFAP5, CXCL5, CD82, RSPO3, LAMB2, BGN, SCARF1, CD47, CXCL6, NGF, EPHA5, NOTCH1, ARF1, SDC2, TNFRSF25, LDLR, CXCR3, HAS2, MARCO, TSLP, CCR3, BMPR1A, LAMA1, LAMA2, CATSPER1, ADIPOQ, RARRES2, HBEGF, CSF3R, LRP8, GDF6, LGR6, TMEM67, ADIPOR2, SORL1, ITGA2B, NTRK1, COL1A1, KIT, CCR5, TCTN1, LGR5, RAMP1, KREMEN1, EPHB1, LRPAP1, AQP1, LRP4, CXCL1, ITGB7, CALR, TLR2, TLR4, ITGA9, TNFSF12, PLXNC1, ADIPOR1, ADAM12, NTF3, MERTK

Column: ncomms8866-s7.xlsx-gene_lists-mesenchymal_epithelial
Caption: Supplementary Data 6Major signalling pairs of cells based on maximum receptor and ligand expression values and extended Gene Ontology enrichment analysis results
Genes (103): FGFR3, LPL, GAS6, BMPR1B, ACKR2, FZD6, LAMB1, ITGA2, LEP, RSPO3, ITGB6, COL5A3, CCN2, CTHRC1, EGFR, INSR, EPHA2, FGF18, NID1, ST14, SDC4, INHBA, EPHB6, ADAM12, RSPO2, COL3A1, LEPR, HGF, COL11A1, BDNF, CCL7, UNC5C, TNFRSF11B, FZD10, MYOC, LAMA5, NTN1, LRPAP1, PIGF, LRP6, HJV, COL1A2, TMPRSS6, CACNA1C, GDF5, HBEGF, TNFRSF10A, C1QTNF5, EFEMP1, COL1A1, COL8A1, GDF6, MMP1, RIMS1, LGR4, THBS1, SERPINE1, BCAM, SOST, COL5A2, VEGFA, COL2A1, IGFBP4, EFNA5, DCN, TNC, CCL8, TNFSF12, TSPAN1, TNFRSF12A, MFRP, BEX3, WNT4, VEGFB, ACVR1B, FZD2, SORBS1, SDC1, PTPRF, LRP2, SLIT2, DKK1, AXL, CCL11, ACVR1, SDC3, FGF1, ITGA6, MET, APOD, LAMA1, FZD5, FLT1, BMP2, MDK, FGF7, FGF5, DDR1, ARF1, CXCL10, COL5A1, THBS2, FN1

Column: ncomms8866-s7.xlsx-gene_lists-epithelial_epithelial
Caption: Supplementary Data 6Major signalling pairs of cells based on maximum receptor and ligand expression values and extended Gene Ontology enrichment analysis results
Genes (114): F2RL1, TNFRSF11B, EFNA3, GDF2, GPI, APOE, LGR4, SFRP1, NECTIN3, TG, TGM2, SEMA5A, SHH, SEMA4B, GSTP1, L1CAM, PTPRF, ITGA6, AHSG, EPGN, SPINT1, BOC, TF, KISS1R, GUCA2A, F3, LSR, RSPO4, WNT2, ACVR1B, F8, EFNB1, EPHB3, WNT7A, PLAU, FZD5, INHBC, IL22RA1, F2, VTN, MUC2, DCBLD2, F10, WNT7B, AXL, IL20RB, HRAS, CGN, AGT, PROS1, ERBB3, EPHA1, INSR, F11R, AFDN, CLDN4, AGR2, LAMC2, ASGR1, NECTIN4, CDH1, ALB, TNFRSF10B, LCN2, EDNRA, LPAR2, AMFR, SDC4, CCL28, F2RL2, EDN3, EFNA4, IL24, TFR2, FZD6, SPINK1, EDN2, APOB, KISS1, NECTIN1, TRAF2, FZD10, F7, SHBG, WNT5A, EDNRB, LRP2, FZD2, ASGR2, TGFA, EPHB6, TNFSF10, GUCY2C, ACKR2, ST14, ITGB6, FGL1, PTDSS1, LIPH, IHH, EGFR, ITGB4, GCGR, EFNA1, F2R, RYK, SCARB1, CCL21, EPHA2, ACVR1, IGF2, GNAS, MET, TNFRSF10A

Column: ncomms8866-s7.xlsx-gene_lists-epithelial_mesenchymal
Caption: Supplementary Data 6Major signalling pairs of cells based on maximum receptor and ligand expression values and extended Gene Ontology enrichment analysis results
Genes (100): FGF21, LRP5, SERPINA1, NECTIN2, NRP1, EFNA1, ITGAV, VTN, C4BPA, PDGFC, PTH1R, KNG1, NMUR1, ANGPTL3, NMU, ITGB3, SERPINC1, APOE, WNT7A, PROS1, BDKRB2, WNT2, PTHLH, PDGFRA, FGG, GPC3, ADORA1, FZD9, A2M, WNT5A, L1CAM, TGFB2, CNTN1, INHA, ROR2, CCL21, NEO1, GNAS, TGFBR3, SEMA4C, ITGA8, EPHA7, SELE, TYRO3, TGFBR1, BDKRB1, FCN2, COL18A1, VIPR1, FZD1, EPHB2, EFNA4, AFDN, SEMA3F, GPC1, HTR2A, CXCL13, SMO, PLXNA3, NRXN3, GFRA1, FGFR4, CD81, CDH1, ITGA3, ACKR4, STRA6, SHH, ARTN, FGA, LRP1, TGM2, RBP4, RGMB, PCSK9, LTBP3, EFNB1, VLDLR, ITGB5, ITGAE, WNT7B, EFNA3, PVR, PTPRM, PLAU, C3, PLXNB2, SERPINA7, SERPING1, LAMC2, FZD4, SEMA4G, ROR1, FGB, F8, PON2, SLC16A2, LIPC, F9, LHCGR

Column: ncomms8866-s7.xlsx-gene_lists-epithelial_hematopoietic
Caption: Supplementary Data 6Major signalling pairs of cells based on maximum receptor and ligand expression values and extended Gene Ontology enrichment analysis results
Genes (154): IL1RAP, KLRK1, UCN2, SLC40A1, CCR7, ARTN, OLR1, FPR1, PTH2R, FPR2, ITGB7, ITGB2, TLR9, ITGAX, NOTCH3, CD44, EFNB1, PTGDR, CCR8, RET, GP9, HRH4, C5AR2, TNFRSF10C, IGF2, SORL1, ITGA2B, EDN2, CCL16, C5AR1, CD5, TLR4, MFAP2, KNG1, INHA, F11, DEFB1, TFRC, CD4, EFNA3, RAET1E, IL1A, CCR6, FGG, C3, DLK2, ADM, SERPINC1, SHBG, EDN3, VTN, KLRC1, CP, IGFL3, CD46, KEL, PIP, PRLR, PTGIR, ORM1, EPHB1, CXCR5, ITIH2, EPHA5, F8, HLA-G, CR1, TLR2, TF, FGA, PRL, CXCR3, CD5L, TNFSF10, RSPO4, DLL1, EFNA1, IGFL1, CCL15, CCL28, EBI3, C3AR1, F2, GNAS, CCR5, THPO, GPC3, LGR6, ITGAM, IL10RB, CXCL13, IGF2R, SAA1, CFH, VIM, CD19, PLAUR, HRAS, JAG2, INHBC, LDLR, ACVR2A, LRP8, LILRB1, IGFLR1, SELL, PTHLH, APOB, CD40, SLC37A1, ZG16B, C5, CCR3, NOTCH1, MRGPRX2, CRHR1, EFNA4, LILRB2, KLRD1, IGFL2, GP1BA, CALCA, TLR5, CCL21, CRP, CCR2, CDH1, ULBP2, APOE, IGF1R, IL27RA, FCER1A, FGB, MPL, SDC2, LAMA3, CCR1, GDF2, RPS19, CXCR4, CD177, PLAU, HP, C4BPA, F12, RAMP1, MERTK, IL1R2, JMJD6, TLR6, ZP3, JAG1, LGR5, PTDSS1

Column: ncomms8866-s7.xlsx-gene_lists-hematopoietic_hematopoietic
Caption: Supplementary Data 6Major signalling pairs of cells based on maximum receptor and ligand expression values and extended Gene Ontology enrichment analysis results
Genes (186): ANXA1, LTB, VASP, ITGAM, IL13RA1, VCAN, FLT3LG, GZMB, ICAM1, IFNGR1, F13A1, CCR3, CD1B, CCR2, TNFRSF13C, ICAM4, CD79A, ITGA2B, CCL1, SEMA4D, ACKR1, CD14, CCL5, IFNL1, CCL2, CSF1, CXCL2, CCR5, KLRD1, IL18, KCNJ15, CSF3R, IL10, IL5, CCL13, CCR4, CCL3, CCL23, CD55, IL13, ITGAL, CCL22, ADAM28, ADRA2B, TLR4, FAS, TNFRSF17, LDLR, NOTCH3, ICAM3, S100A9, HLA-A, CCL24, FASLG, HLA-B, FPR3, TNFSF9, HLA-E, IL1RN, ITGA9, ADRB2, TNFSF8, LTA, IL10RB, ABCA1, CD27, LRP1B, NTNG2, IL4R, TNFRSF14, CD180, KLRC1, CCL26, IFNG, IL23A, PSEN1, CSF2, CCR8, SPP1, IL2RG, DYSF, MARCO, FPR1, TGFB1, CSF1R, IL10RA, TNFSF13B, CCL17, CCL4, IL16, SDC2, TNFSF4, GNAI2, KIR2DL1, IL3, IL2RA, C1QA, IL7R, IL1R2, PPBP, PNOC, CD44, MMP9, IL7, PLAUR, IL2RB, B2M, CD72, ADCYAP1, ITGAX, C5AR1, CR1, CXCR1, OPRL1, CD4, KCNA3, IL5RA, CSF2RA, IL1RAP, NOTCH1, ITGA4, P2RY12, IL18RAP, FLT3, SELL, HFE, PF4, TNFRSF9, SCT, VIPR2, ADAM17, CD40LG, CXCR6, CXCL9, RNASE2, HLA-C, FPR2, CAMP, TNFRSF1B, CD40, LY86, TLR2, MMP12, MMP7, IL36R, TNFRSF8, CCR1, IL1B, TNF, KIR2DL3, PSAP, LPAR3, CD1A, TNFRSF4, KIR2DS4, IL3RA, LILRB2, ITGB2, RHAG, HLA-F, IL12RB1, IFNGR2, BTLA, LIN7C, IL18R1, CXCL16, TNFRSF13B, CD70, ICAM5, S1PR1, TNFSF13, LRRC4, SELPLG, SHANK1, LILRA3, SCGB3A1, S100A8, CXCL8, TNFSF14, LILRB1, CXCR2, IGF2R, IL15, IGF1R, CXCR3, CSF2RB

Column: ncomms8866-s7.xlsx-gene_lists-hematopoietic_mesenchymal
Caption: Supplementary Data 6Major signalling pairs of cells based on maximum receptor and ligand expression values and extended Gene Ontology enrichment analysis results
Genes (64): TBXA2R, MUSK, ICAM4, ITGAV, BDKRB2, SEMA3D, LTF, VIPR1, CCL18, GNAI2, SELE, LTB, ERG28, CCL13, IL15RA, APLP2, TGFB1, CCL2, LRP1, PSAP, TNFSF13, LHCGR, PSEN1, CCL5, PTGDR2, LTA, PTMA, TNFRSF1A, TGFBR3, ITGB3, EFNB3, COLQ, ITGB3BP, TNF, IL13RA2, ADRA2A, ADORA1, SPP1, NCSTN, C1QB, SELPLG, TGFBR1, PLXNB2, SCN8A, PTGS2, EPHB2, IL15, ITGB5, SEMA4D, LIFR, SCN5A, LIF, OSM, ACE, FGF13, SCT, DRD2, IL13, IL6ST, HLA-A, NRP1, ADCYAP1, ACKR4, MMP9

Column: ncomms8866-s7.xlsx-gene_lists-hematopoietic_epithelial
Caption: Supplementary Data 6Major signalling pairs of cells based on maximum receptor and ligand expression values and extended Gene Ontology enrichment analysis results
Genes (76): CCL27, LTA, IL31, ADAM10, HMGB1, LRP11, PSAP, GPR37, SDC4, CCL2, F2R, CXCL2, CD151, TNFSF4, ITGB6, ACKR2, SEMA4D, CELSR1, LTBR, TNF, GPR39, C1QA, ICAM1, CCL3, XCL1, FASLG, CHAD, HSP90AA1, CCL4, NAMPT, TNFRSF6B, CCL5, CANX, AVP, EDNRA, MMP7, OXTR, ANXA1, HLA-B, EGFR, MET, EFNB3, PLXNB1, AXL, TNFSF9, GHRL, TRAF2, SDC1, LTB, TNFSF14, BTLA, XCR1, RHBDL2, IL31RA, TGFB1, IFNLR1, VCAN, EREG, EPHB3, CSPG4, CFTR, TNFRSF11B, FGFR3, TNFSF13, CNR1, CXCL8, TNFRSF21, XCL2, GNAI2, ITGA2, INSR, AVPR1A, VTCN1, LTF, CCL13, IFNL1

Column: ncomms8866-s7.xlsx-gene_lists-hematopoietic_endothelial
Caption: Supplementary Data 6Major signalling pairs of cells based on maximum receptor and ligand expression values and extended Gene Ontology enrichment analysis results
Genes (26): PTGS2, SEMA4A, GNAI2, SELPLG, EPHB4, BST1, PSEN1, CD93, NOTCH4, ACVRL1, PF4, EFNB3, TGFB1, ITGA5, PLXND1, C1QA, CAV1, SPP1, SELP, PROCR, ENG, HMGB1, VCAN, THBD, ADAM17, TGFBR2

Column: ncomms8866-s7.xlsx-gene_lists-endothelial_hematopoietic
Caption: Supplementary Data 6Major signalling pairs of cells based on maximum receptor and ligand expression values and extended Gene Ontology enrichment analysis results
Genes (36): CCR5, FPR2, CD74, BMP6, CCR1, HSPG2, BMP4, ACVR2A, LRP8, ITGAL, KEL, ICAM2, CCR3, VWF, NOTCH1, MFNG, APP, EDN1, CCL14, TNFRSF25, ADAM15, SELL, RELN, TNFSF18, DLL4, CD34, NOTCH3, BMPR1A, ITGA2B, TNFSF15, ITGA9, GP1BA, ITGB2, TNFRSF18, PTPRS, ITGAM

Column: ncomms8866-s7.xlsx-gene_lists-epithelial_endothelial
Caption: Supplementary Data 6Major signalling pairs of cells based on maximum receptor and ligand expression values and extended Gene Ontology enrichment analysis results
Genes (51): TGFB2, IHH, FLT4, JAG1, F2RL3, C4BPA, NOTCH4, TIMP3, FGG, F12, F2, CAV1, CD24, PROC, KNG1, L1CAM, ANGPTL3, VTN, SERPING1, SELP, GDF2, ADM, ENG, MCAM, TGFBR2, CALCRL, KDR, PDGFC, CALCA, EFNB1, COL4A5, BMPR2, CDH5, FGA, SEMA4F, NRP2, ACVRL1, HRAS, RAMP2, WNT5A, SHH, CD93, MBL2, ITGA5, COL18A1, THBD, HHIP, FGB, PROCR, SEMA3F, EPHB4

Column: ncomms8866-s7.xlsx-gene_lists-endothelial_epithelial
Caption: Supplementary Data 6Major signalling pairs of cells based on maximum receptor and ligand expression values and extended Gene Ontology enrichment analysis results
Genes (19): TNFRSF11B, ACKR2, CCL14, ITGA2, TNFRSF21, EDN1, VWF, TNFRSF6B, PGF, HSPG2, BMPR1B, BMP4, FLT1, ACVR1, APP, BMP6, EDNRB, EDNRA, TNFSF15

Column: ncomms8866-s7.xlsx-gene_lists-mesenchymal_endothelial
Caption: Supplementary Data 6Major signalling pairs of cells based on maximum receptor and ligand expression values and extended Gene Ontology enrichment analysis results
Genes (48): GDF5, VEGFD, KDR, PLSCR4, BMPR2, NRP2, COL4A6, NPR1, NPPB, VEGFA, SEMA3A, TGFB3, CALCRL, ANGPT1, ROBO4, ENG, CCN1, COL1A1, COL4A2, FLT4, ADM2, TIE1, PLXNA2, ANGPTL1, SEMA3G, SEMA3B, PLXND1, CD93, TNC, EFEMP2, HBEGF, SLIT2, TGFBR2, BMP2, ITGA5, COL4A1, VEGFC, SEMA3C, FN1, ADAM23, TEK, ACVRL1, PTPRB, CD9, INHBA, COL1A2, CCN2, GDF6

Column: ncomms8866-s7.xlsx-gene_lists-endothelial_mesenchymal
Caption: Supplementary Data 6Major signalling pairs of cells based on maximum receptor and ligand expression values and extended Gene Ontology enrichment analysis results
Genes (18): HSPG2, ADAM15, APP, PGF, GPC1, ITGAV, COL13A1, LRP1, ITGA3, PDGFA, PDGFRA, RELN, VLDLR, NCSTN, ITGB3, PDGFB, NRP1, PDGFRB

Column: ncomms8866-s7.xlsx-gene_lists-endothelial_endothelial
Caption: Supplementary Data 6Major signalling pairs of cells based on maximum receptor and ligand expression values and extended Gene Ontology enrichment analysis results
Genes (15): TEK, APP, NRP2, APLNR, BMPR2, DLL4, APLN, NOTCH4, CAV1, ITGA5, ANGPT2, BMP4, ADAM15, PGF, BMP6

Column: ncomms8866-s7.xlsx-gene_lists-mesenchymal_Nervous
Caption: Supplementary Data 6Major signalling pairs of cells based on maximum receptor and ligand expression values and extended Gene Ontology enrichment analysis results
Genes (35): NRXN2, CCN2, ERBB4, CTHRC1, EPHA3, SLIT3, HBEGF, DCN, OLFM2, PTPRZ1, SEMA3A, FZD3, NTN1, MDK, NRXN1, PLXNA4, DCC, ROBO2, NTRK3, NXPH3, EPHA4, ROBO1, ATP1A3, MYOC, UNC5D, NCAM1, NTF3, ITGB8, SLIT2, LAMA1, EFNA5, FN1, UNC5A, AGRN, COL4A1

Column: ncomms8866-s7.xlsx-gene_lists-nervous_mesenchymal
Caption: Supplementary Data 6Major signalling pairs of cells based on maximum receptor and ligand expression values and extended Gene Ontology enrichment analysis results
Genes (17): NPY1R, FAP, NEO1, FZD4, NPY, NRXN3, NDP, SST, NLGN1, NLGN3, SSTR1, CNTN1, PLXNB2, CNTN2, NPY5R, PTN, RGMA

Column: ncomms8866-s7.xlsx-gene_lists-epithelial_nervous
Caption: Supplementary Data 6Major signalling pairs of cells based on maximum receptor and ligand expression values and extended Gene Ontology enrichment analysis results
Genes (22): NRSN1, EFNA4, EFNA1, CDON, ITGB8, IHH, VTN, ERBB4, SHH, TGFA, AFDN, NRXN2, PLXNB3, SPINK1, EFNA3, NRG3, EPHA3, EPHA4, NRG4, SEMA5A, TGM2, ADGRG1

Column: ncomms8866-s7.xlsx-gene_lists-nervous_nervous
Caption: Supplementary Data 6Major signalling pairs of cells based on maximum receptor and ligand expression values and extended Gene Ontology enrichment analysis results
Genes (12): PTPRZ1, NLGN1, NRCAM, SST, SSTR2, CNTN2, ERBB4, NRXN1, NRXN2, NRG1, PTN, NLGN3

Column: ncomms8866-s9.xlsx-ligands-Ligand_ApprovedSymbol
Caption: Supplementary Data 8Receptor and ligands not detected in the 144 primary cell types and Gene Ontology enrichment analysis results
Genes (638): PNOC, SEMA4A, FGF21, LAMB1, ADAM15, C4B, LPA, PSPN, LGALS3BP, ADAM28, F12, SHANK1, WNT5A, CD5L, MUC7, CCL4, RSPO3, PYY, GDNF, PDYN, GNAS, PPY, UCN2, CNTN2, FGF23, FGF1, SFTPA2, INSL3, HMGB1, CCN1, GH1, DKK2, ADAM2, F7, GPHA2, XCL1, MST1, COL18A1, TNFSF14, PENK, THPO, GHRL, LACRT, CCL19, F10, BMP4, VIP, FGF22, OSM, BTC, CCL15, SERPINC1, PTH, GUCA2A, PGF, ICAM4, CORT, IL6, GDF11, IL1RN, INHBC, INSL5, VEGFA, MMP7, XCL2, IL1A, IFNL3, FGF17, FGF5, NPS, SORBS1, C3, CSH2, CCL24, COL4A5, MMP12, RELN, COL1A1, PODXL, IL11, C1QTNF5, S100A8, CXCL16, SCGB1A1, NTNG1, CCL7, B2M, EDN1, GH2, UCN, FGF2, IFNL2, BMP5, IL12A, COL9A2, FBLN1, AANAT, CSH1, GPC3, ADAM23, VWF, IL20, VCAM1, IL3, QRFP, CALR, CCL21, TCTN1, GIP, LAMB2, NXPH3, EFEMP1, RSPO4, WNT2, TAC4, ARF1, CLCF1, EDN2, PRSS23, TIMP2, LTBP3, PTN, PODXL2, OLFM2, COL8A1, MUC2, IGF1, COL11A1, TNFSF11, VIM, OXT, COLQ, HAS2, PSEN1, PMCH, PLG, WNT3, IL22, EPGN, LTBP1, TFPI, L1CAM, VTN, NMB, NMS, IL12B, INHBB, OSTN, BMP2, SEMA3E, PLTP, SEMA7A, NXPH1, NTN1, CGN, RPS19, MIA, FBLN2, FGA, SLIT1, THBS2, IL13, RPH3A, IFNA7, NTS, DEFB4A, SLIT3, MBL2, SCT, CRP, NID2, GZMB, RSPO2, PLAU, GAS6, CCL2, MYOC, UCN3, IFNA8, TIMP1, LPL, CTHRC1, C4BPA, GDF5, ANOS1, NTN3, TNFSF15, TGFB1, CSF1, EFNB3, GDF9, CAMP, LTF, IL1B, S100A9, MEPE, CCL13, GAL, PON2, KITLG, MDK, EFNA3, TGFB2, LHB, TGFB3, ADM, RTN4, ADAM10, NPVF, ULBP2, IL5, PTDSS1, ADIPOQ, FGF20, SFRP1, EFNA5, SEMA4C, PROK2, CCL8, ICAM5, TF, CD55, CTF1, GDF7, COL5A1, IL2, CNTN4, COL4A3, MMP2, JAG2, IL19, CCL3L1, LCN2, GDF6, NPY, F13A1, DCN, LIF, NLGN3, IL17B, MFAP5, THBS1, EPO, LTB, BMP7, NRG1, FGF13, FGF18, AZGP1, CXCL3, PROC, LIN7C, EREG, LEP, NRG4, PTMA, DLL4, NPB, KNG1, ZP3, EFEMP2, CD14, ANGPT2, GNB3, TNFSF13, PRL, GNRH2, CCL27, NPFF, COL4A4, HLA-C, IFNG, CXCL9, MMP1, SERPINE2, WNT1, CCL22, LAMA1, FGF8, COL4A6, IL24, RIMS2, NCAM1, PIGF, CALCB, GCG, POMC, SPINT1, SEMA6D, IFNA13, CDH1, EBI3, LRPAP1, COL5A3, EFNA1, BMP3, SYTL3, NPPA, CCL17, CEL, FAT4, RAET1E, C1QB, KRTAP4-12, FGF6, SERPINA1, IL17F, LIPH, CXCL12, MFGE8, IFNA1, HLA-A, APP, CCL3, INHA, INS, SEMA5A, SST, GDF2, NPPC, ANGPTL3, CCL20, IFNA4, WNT11, FCN2, TNFSF4, CCL1, COL1A2, APOB, EDA, DEFB103A, IHH, FGF16, IAPP, CCN2, SEMA4B, RLN3, CXCL1, EFNB1, DEFB4B, IL21, HEBP1, AGT, MMP13, EDN3, TGM2, F9, NTF3, JAG1, SPINK1, SCGB3A1, SEMA3B, PIP, NLGN1, CX3CL1, SERPINA7, TNC, CRH, IFNA2, NPPB, IL27, FGF4, NTN4, LAMA3, NPNT, IL18, MATN1, HSP90AA1, ALB, AGRN, FSHB, ANGPTL1, C4A, FASLG, RBP4, ICAM1, SEMA3A, ITIH2, RLN2, SEMA4F, TSHB, SEMA6A, SEMA4G, CCL3L3, PTGS2, BGN, HRG, ANXA1, NTNG2, DKK1, INHBA, PDGFB, CSF2, CRIPTO, IFNA5, HCRT, ADM2, SHBG, LAMA5, PPBP, IGFBP4, ADAM12, VEGFC, CSHL1, A2M, CCL28, VEGFD, TNFSF12, NID1, IFNA6, PRLH, PLA2G10, MLN, IL16, BMP6, APLN, SOST, IFNA14, TAC3, CXCL10, CXCL8, TAC1, LAMA2, SEMA3F, SERPING1, SEMA4D, LCN1, NPW, ITGB3BP, CSF3, MMP9, TNFSF10, DLL1, EGF, PTH2, CCL26, HLA-G, COL4A2, COL5A2, MFAP2, IFNA17, ADCYAP1, BTLA, CCL16, C1QTNF1, NTF4, REN, NODAL, HBEGF, SLIT2, CCL25, CD24, COL2A1, BMP10, F8, LEFTY2, DEFB1, TNF, IL23A, MADCAM1, GUCA2B, IGFL3, LAMC2, LTA, ADAM17, SHH, ASIP, IL7, TG, IFNB1, ICAM2, NGF, VASP, HGF, EFNB2, AMH, VEGFB, PLAT, NRTN, SAA1, IFNW1, TNFSF18, PF4, RLN1, CHAD, FBN1, YARS1, GSTP1, IFNL1, NXPH2, IGFL2, APOD, VCAN, WNT7B, SEMA3D, LY86, SCGB3A2, RGMB, AMELY, ICAM3, FGF19, HLA-E, TGFA, PRND, EFNA2, CCL18, TIMP3, PCSK9, NDP, MFNG, CXCL5, PDGFA, FLT3LG, GHRH, CGA, C5, RBP3, BMP15, CD34, ARTN, RIMS1, GPI, IL31, SEMA3G, C1QA, EDIL3, FGL1, RGMA, GNRH1, ADAM9, WNT4, CCL5, TSLP, IL17A, IL9, LRP1B, COL9A1, RNASE2, CXCL2, SPP1, HLA-B, IL10, CCK, GAST, COL14A1, AVP, TNFSF8, ACE, SELPLG, FGF9, LIPC, CCL14, CFH, IGFL1, CCL23, AMELX, AHSG, IFNA21, OMG, SERPINE1, FGB, ZG16B, EFNA4, SFTPA1, PDAP1, FGF7, IFNA10, ANGPT1, DLK1, IL25, FGF10, NLGN2, ORM1, PROS1, BST1, COL4A1, PROK1, WNT7A, CP, CCL11, DEFB103B, CPAMD8, RARRES2, CXCL13, CXCL11, NRG2, NMU, KISS1, SEMA3C, BDNF, RSPO1, COL3A1, CALCA, IL15, NRG3, IL4, PTHLH, CXCL6, NAMPT, FGF3, KLK3, IGF2, AREG, GALP, WNT3A, HRAS, UTS2, DLK2, TRH, CD70, PDGFD, CUBN, AFDN, F11, PSAP, MSTN, GNAI2, OBP2A, DHH, HP, TNFSF9, FN1, UTS2B, CD40LG, F2, CNTF, AGRP, FGG, GRP, HSPG2, IL34, IFNA16, ANGPT4, TNFSF13B, PDGFC, IL38, COL9A3, APOE

Column: ncomms8866-s9.xlsx-receptors-Receptor_ApprovedSymbol
Caption: Supplementary Data 8Receptor and ligands not detected in the 144 primary cell types and Gene Ontology enrichment analysis results
Genes (588): ITGAL, LILRB1, ITGB4, GHRHR, CCR1, GRM1, TNFRSF10A, IL6R, CSF1R, KIR3DL2, RXFP3, HTR2A, TNFRSF13C, MTNR1B, SELP, ACVR1B, GPC4, FZD2, NPY1R, IL20RA, MRGPRX1, TMEM222, ITGA4, DPP4, RTN4RL1, RXFP1, CANX, CDH5, NPFFR2, AQP1, CNTN1, KIR2DL3, ROBO2, CMKLR2, ITGB3, PLXNB2, CSF2RB, ITGA10, CD79A, ROBO4, SLC40A1, EPOR, GHSR, EDNRB, LILRA3, PTGDR2, OPRM1, OXTR, MFRP, IFNAR2, SLC16A2, IGF1R, GPR39, GLP2R, LPAR1, GRIN2C, ITGAD, TBXA2R, SSTR5, LAMP1, CSF3R, FCGR1A, DCBLD2, TNFRSF10C, CCR6, DDR2, CNR1, ACVR2A, ROR2, TMPRSS6, PTPRG, GIPR, AVPR2, ADRB2, IFNLR1, PTPRF, NMBR, GP1BA, EPHB4, IL17RB, CALCR, CCR3, FPR3, FCER1A, ACVR1C, KCND2, IL11RA, IL1R1, GUCY2C, NECTIN2, NPFFR1, TLR6, C5AR2, XCR1, LILRB2, HJV, MC2R, CD177, ATP6AP2, KLRC1, FZD6, IL6ST, MAS1, NOTCH3, TNFRSF12A, DRD2, LPAR4, DCHS1, HFE, CCR4, ERBB3, ITGA9, ACVRL1, BAMBI, TFRC, PLXND1, PVR, FGFR3, CD93, ITGA11, PROCR, HTR2C, IL17RA, SDC4, CCR5, SORT1, BDKRB1, SELL, FGFR4, ADGRB2, CD151, HRH4, NRCAM, IGFLR1, NOTCH4, CXCR5, EDAR, EPHB6, NECTIN1, IL5RA, KLB, KDR, KCND1, GPIHBP1, CD28, ADRA2A, SSTR2, JMJD6, SDC3, TEK, ADORA2B, FSHR, UNC5C, MRGPRX2, LRP8, CNTNAP1, CSPG4, ITGA1, NRP1, CXCR6, GP9, TGFBR1, MC4R, NECTIN3, HHIP, TYROBP, KIT, DCC, OPRD1, OPRK1, RET, CR1, CD4, EPHB2, LRP11, GHR, SCARF1, PLXNB3, COL13A1, C5AR1, KCNA3, CD40, IFNGR1, F2RL3, IL2RA, CRHR1, MUSK, GFRA4, IFNAR1, EPHA2, KISS1R, PLXNB1, NRP2, EPHB3, CD82, VIPR1, ITGA6, FPR2, GPR135, IL7R, PTPRZ1, BDKRB2, ORAI2, P2RY14, ITGAE, EGFR, ITGB5, ACVR1, CD180, ROBO1, EPHA1, GALR3, CHRM1, MET, RXFP2, CD27, IL9R, GUCY2D, LRP4, IL18R1, PHEX, SCN5A, F3, PROKR2, PRLR, RAMP1, VLDLR, GALR2, TLR2, ADIPOR1, GPR75, ENG, IL13RA1, TNFRSF6B, ITGA7, NGFR, IL17RC, FAS, NPR1, TSHR, TACR2, MC3R, ITGA2B, RHAG, GCGR, NRXN1, AVPR1A, TNFRSF13B, ACKR2, RHBDL2, CXCR2, MCHR1, TLR9, PLAUR, CD53, NPY2R, ATP1A3, PTCH2, NPSR1, NPBWR2, SCARB1, IL31RA, PLXNA2, PTH1R, TNFRSF10D, FGFR2, AMFR, APLP2, S1PR1, UNC5B, NPY5R, CD1B, CRHR2, TNFRSF11B, TACR1, GPR151, TLR5, SELE, SORCS3, BMPR1B, ASGR2, CXCR4, MST1R, PTPRM, RYK, ITGA5, OLR1, SMO, ADGRL1, MMP24, NTRK1, AXL, PLSCR4, IL10RA, FZD4, NTSR2, TLR4, NTRK2, TACR3, AMHR2, BRS3, FGFRL1, LTBR, PTPRS, PLXNA1, CRLF1, AGTR1, QRFPR, LIFR, HLA-F, EDNRA, CD36, KIR2DS4, LPAR2, FZD7, GRPR, AGTR2, LPAR3, IGF2R, TRAF2, TNFRSF25, CD72, IL13RA2, LRP5, MLNR, TNFRSF9, ADIPOR2, APCDD1, UNC5D, PRLHR, NPY4R, OSMR, MCAM, LRRC4C, F2R, TGFBR2, F11R, CCR2, PTGIR, HCRTR1, NOTCH2, BOC, ADCY1, PROKR1, MARCO, KLRK1, CD5, IL10RB, CATSPER1, CMKLR1, MERTK, IL27RA, NCSTN, ERBB2, LGR4, OGFR, PDGFRA, LINGO1, IL18RAP, MAG, IL20RB, P2RY12, NPR3, CD74, CCKAR, SSTR3, NECTIN4, SDC2, PLGRKT, TNFRSF10B, HCRTR2, VTCN1, GPC5, PTGDR, UNC5A, IL36R, NTSR1, TNFRSF14, DYSF, RTN4R, NT5E, FAP, CDON, ADGRG1, TNFRSF17, ART1, IL1RAP, APLNR, FZD1, GPR37, KEL, C3AR1, FZD9, ACKR4, BMPR1A, FLT4, IL4R, ITGAV, RPSA, CLDN4, LSR, FGFR1, TREM2, UTS2R, GFRA3, PTH2R, ITGA2, MPL, FPR1, CAV1, ALK, RXFP4, ERBB4, SDC1, ITGB2, CXCR3, TYRO3, CD19, FXYD6, CLEC4M, CD44, TMEM67, PTPRB, LRP6, F2RL2, TNFRSF1A, IL1RAPL1, CD47, OPRL1, MC5R, TFR2, FZD3, KCNJ15, PLXNA3, NRSN1, HMMR, TNFRSF1B, IL2RB, THBD, IL2RG, ITGB8, IL15RA, ITGA3, NRXN3, TNFRSF19, TSPAN1, GRM5, SSTR1, KIR3DL1, ITGB1, VIPR2, LDLR, LGR6, GLP1R, STRA6, IL1R2, IL22RA1, CXCR1, NPR2, KIR2DL1, CLDN2, IL22RA2, CD63, BCAM, IFNGR2, LRP2, SORL1, IL21R, PTPRU, TRHR, GRIN2D, TNFRSF4, KIR2DL4, CNTFR, ATRN, ROBO3, HTR6, ADCYAP1R1, PDGFRB, LHCGR, SCN8A, KCNJ4, MTNR1A, CACNA1C, LEPR, KREMEN2, LRRC4, EPHA4, CCRL2, ADRB3, IL3RA, EPHB1, BEX3, F2RL1, CNTNAP2, ERG28, NTRK3, EPHA3, FLT1, GPR37L1, CELSR1, ASGR1, CFTR, KLRD1, ST14, ACKR1, PLA2R1, PLXNC1, SCTR, ROR1, CCKBR, GPC1, ITGA8, AVPR1B, FLT3, RAMP2, NMUR2, TNFRSF11A, ACKR3, KLRC2, LMBR1L, CHRM3, CCR7, OR1G1, CCR9, PLD2, CCR10, SSTR4, KREMEN1, ADGRL2, CD46, LGR5, INSR, NPBWR1, SLC37A1, TIE1, DDR1, ITGAM, IL23R, NRXN2, IL12RB2, FZD10, TNFRSF21, ADRA2B, FZD5, ITGB6, CDH7, MC1R, MCHR2, CX3CR1, PLXNA4, ITGB7, GALR1, PTCH1, GFRA2, IL12RB1, ITGAX, GFRA1, EPHA5, BMPR2, NOTCH1, TNFRSF8, CALCRL, CD9, FZD8, NEO1, CCR8, NMUR1, CDH10, KCNJ10, GNRHR, EPHA8, ACVR2B, EPHA6, CSF2RA, ADORA1, EDA2R, LRP1, EPHA7, ZNRF3, TGFBR3, PECAM1, CD1A, CD81, AGR2, ACKR5, ABCA1, TNFRSF18
